Paper: PMC11119386
Source: Rummagene, which extracts columns of genes from supplementary tables. Genes are given as human symbols even where the study used another organism, and not in the table's order.

Column: 13287_2024_Article_3757.nxml-Table_3-Genes
Genes (7): BDNF, BMP2, CXCR4, IL4, NGF, TH, VEGFA
